Paper: PMC11544916
Gene lists read by software from the paper's tables and supplementary files (Rummagene). Names were converted to human gene symbols, whatever the organism studied; row order is not kept.

Column: cancers-16-03607.nxml-Table_1-Drug
Genes (9): PPARA, PLK1, PLK4, CACNB4, RET, WEE1, DNMT3A, KIT, RPS8

Column: cancers-16-03607.nxml-Table_1-Protein_Target
Genes (6): FLNA, DNMT1, ABL1, CACNB2, SMO, INSR
